Source: Rummagene, which extracts columns of genes from supplementary tables. Genes are given as human symbols even where the study used another organism, and not in the table's order.

Genes (14): CCL18 CCL23 CCL3 CCL3L1 CCL3L3 CCL4 CCL4L1 CCL4L2 TBC1D3B TBC1D3F TBC1D3G TBC1D3H TBC1D3K TBC1D3L
Column: mmc6.xlsx-Patient_GISTIC2_invasive_del-17q12
Caption: PTK6 and NSD3 as concordant hits. See also Figure S4 and Tables S4 and **S5**  Table S5. Raw data of differently expressed genes, GSEA analyses and DIDS scores, related to Figure 4

Genes (112): ACADVL ACAP1 ADPRM ALOX12 ALOX12B ALOX15B ALOXE3 ARHGEF15 ASGR1 ASGR2 ATP1B2 AURKB BACC1 BCL6B BORCS6 CCDC42 CD68 CFAP52 CHD3 CHRNB1 CLDN7 CLEC10A CNTROB CTC1 CTDNEP1 CYB5D1 DHRS7C DLG4 DNAH2 DNAH9 DVL2 EFNB3 EIF4A1 EIF5A ELP5 FGF11 FXR2 GABARAP GAS7 GLP2R GPS2 GSG1L2 GUCY2D HES7 KCNAB3 KCTD11 KDM6B KRABD2 MAP2K4 MFSD6L MPDU1 MYH1 MYH10 MYH13 MYH2 MYH3 MYH4 MYH8 MYOCD NAA38 NDEL1 NEURL4 NLGN2 NTN1 ODF4 PER1 PFAS PHF23 PIK3R5 PIK3R6 PIRT PLSCR3 POLR2A RANGRF RCVRN RNASEK RNF222 RPL26 SAT2 SCO1 SENP3 SHBG SHISA6 SLC16A11 SLC16A13 SLC25A35 SLC2A4 SLC35G6 SOX15 SPDYE4 SPEM1 SPEM2 STX8 TMEM102 TMEM107 TMEM220 TMEM238L TMEM256 TMEM88 TMEM95 TNFSF12 TNFSF12-TNFSF13 TNFSF13 TNK1 TP53 TRAPPC1 USP43 VAMP2 WRAP53 YBX2 ZBTB4 ZNF18
Column: mmc6.xlsx-Patient_GISTIC2_invasive_del-17p12
Caption: PTK6 and NSD3 as concordant hits. See also Figure S4 and Tables S4 and **S5**  Table S5. Raw data of differently expressed genes, GSEA analyses and DIDS scores, related to Figure 4

Genes (18): ADAP2 ATAD5 C17orf75 COPRS CRLF3 EVI2A EVI2B LRRC37B NF1 OMG RAB11FIP4 RHBDL3 RHOT1 RNF135 SUZ12 TEFM UTP6 ZNF207
Column: mmc6.xlsx-Patient_GISTIC2_invasive_del-17q11_2
Caption: PTK6 and NSD3 as concordant hits. See also Figure S4 and Tables S4 and **S5**  Table S5. Raw data of differently expressed genes, GSEA analyses and DIDS scores, related to Figure 4

Genes (69): ABCA7 ABHD17A ADAMTSL5 ADAT3 APC2 ARHGAP45 ARID3A ATP5F1D ATP8B3 AZU1 BSG BTBD2 C19orf25 C2CD4C CBARP CDC34 CFD CIMAP1D CIRBP CNN2 CSNK1G2 DAZAP1 EFNA2 ELANE FAM174C FGF22 FSTL3 GAMT GPX4 GRIN3B GZMM HCN2 KISS1R KLF16 MADCAM1 MBD3 MED16 MEX3D MIDN MIER2 MISP NDUFS7 ONECUT3 OR4F17 PALM PCSK4 PLK5 PLPP2 PLPPR3 POLR2E POLRMT PRSS57 PRTN3 PTBP1 R3HDM4 REEP6 REXO1 RNF126 RPS15 SBNO2 SCAMP4 SHC2 SPMAP2 STK11 TCF3 TMEM259 TPGS1 UQCR11 WDR18
Column: mmc6.xlsx-Patient_GISTIC2_invasive_del-19p13_3
Caption: PTK6 and NSD3 as concordant hits. See also Figure S4 and Tables S4 and **S5**  Table S5. Raw data of differently expressed genes, GSEA analyses and DIDS scores, related to Figure 4

Genes (106): ACAT2 AFDN AGPAT4 AKAP12 ARID1B C6orf118 C6orf120 CCDC170 CCR6 CEP43 CLDN20 CNKSR3 DACT2 DCPH1 DLL1 DYNLT1 DYNLT2 ERMARD ESR1 EZR FAM120B FBXO5 FNDC1 FRMD1 GINM1 GPR31 GTF2H5 IGF2R IPCEF1 IYD KATNA1 KIF25 LATS1 LPA LRP11 MAP3K4 MAS1 MPC1 MRPL18 MTHFD1L MTRF1L MYCT1 NOX3 NUP43 OPRM1 PACRG PCMT1 PDCD2 PDE10A PHF10 PLEKHG1 PLG PNLDC1 PPIL4 PPP1R14C PRKN PRR18 PSMB1 QKI RAET1E RAET1G RAET1L RGS17 RMND1 RNASET2 RPS6KA2 RSPH3 SAMD5 SASH1 SCAF8 SERAC1 SFT2D1 SLC22A1 SLC22A2 SLC22A3 SMOC2 SNX9 SOD2 STXBP5 SUMO4 SYNE1 SYNJ2 SYTL3 TAB2 TAGAP TBP TBXT TCP1 TFB1M THBS2 TIAM2 TMEM181 TMEM242 TTLL2 TULP4 ULBP1 ULBP2 ULBP3 UNC93A UST VIP WDR27 WTAP ZBTB2 ZC3H12D ZDHHC14
Column: mmc6.xlsx-Patient_GISTIC2_invasive_del-6q27
Caption: PTK6 and NSD3 as concordant hits. See also Figure S4 and Tables S4 and **S5**  Table S5. Raw data of differently expressed genes, GSEA analyses and DIDS scores, related to Figure 4

Genes (481): ABHD14A ABHD14A-ACY1 ABHD14B ABHD5 ABHD6 ACAA1 ACKR2 ACOX2 ACTR8 ACVR2B ACY1 ADAMTS9 ALAS1 ALS2CL AMIGO3 AMT ANKRD28 ANO10 APEH APPL1 ARF4 ARHGEF3 ARIH2 ARL6IP5 ARL8B ARPC4 ARPC4-TTLL3 ARPP21 ASB14 ATG7 ATP2B2 ATRIP ATXN7 AZI2 BAP1 BHLHE40 BRK1 BRPF1 BSN BTD C3orf18 C3orf38 C3orf49 C3orf62 CACNA1D CACNA2D2 CACNA2D3 CADM2 CADPS CAMK1 CAMKV CAMP CAND2 CAPN7 CAV3 CCDC12 CCDC13 CCDC174 CCDC51 CCDC66 CCDC71 CCK CCR1 CCR2 CCR3 CCR4 CCR5 CCR8 CCR9 CCRL2 CDC25A CDCP1 CDHR4 CELSR3 CEP15 CFAP20DC CGGBP1 CHCHD4 CHDH CHL1 CHMP2B CIDEC CIMIP7 CISH CLASP2 CLEC3B CMC1 CMTM6 CMTM7 CMTM8 CNOT10 CNTN3 CNTN4 CNTN6 COL7A1 COLQ CPNE9 CRBN CRELD1 CRIPTO CRTAP CSPG5 CSRNP1 CTDSPL CTNNB1 CX3CR1 CXCR6 CYB561D2 CYP8B1 DAG1 DALRD3 DAZL DCAF1 DCLK3 DCP1A DENND6A DHX30 DLEC1 DNAH1 DNAH12 DNASE1L3 DOCK3 DPH3 DUSP7 DYNC1LI1 EAF1 EBLN2 EDEM1 EFHB EIF1B EIF4E3 ELP6 EMC3 ENTPD3 EOGT EOMES EPM2AIP1 ERC2 EXOG EXOSC7 FAM107A FAM194C FAM3D FANCD2 FANCD2OS FBLN2 FBXL2 FBXW12 FEZF2 FGD5 FHIT FLNB FOXP1 FRG2C FRMD4B FYCO1 GADL1 GALNT15 GASK1A GBE1 GHRL GLB1 GLT8D1 GLYCTK GMPPB GNAI2 GNAT1 GNL3 GOLGA4 GORASP1 GPD1L GPR27 GPR62 GPX1 GRIP2 GRM2 GRM7 GXYLT2 HACL1 HDAC11 HEMK1 HESX1 HHATL HIGD1A HRH1 HTR1F HYAL1 HYAL2 HYAL3 IFRD2 IHO1 IL17RB IL17RC IL17RD IL17RE IL5RA IMPDH2 INKA1 IP6K1 IP6K2 IQCF1 IQCF2 IQCF3 IQCF5 IQCF6 IQSEC1 IRAK2 ITGA9 ITIH1 ITIH3 ITIH4 ITPR1 JAGN1 KAT2B KBTBD8 KCNH8 KCTD6 KIAA1143 KIF15 KIF9 KLHDC8B KLHL18 KLHL40 KRABD1 LAMB2 LARS2 LHFPL4 LIMD1 LMCD1 LMOD3 LRIG1 LRRC2 LRRC3B LRRFIP2 LRRN1 LRTM1 LSM3 LSMEM2 LTF LYZL4 LZTFL1 MAGI1 MANF MAP4 MAPKAPK3 METTL6 MITF MKRN2 MKRN2OS MLH1 MOBP MON1A MRPS25 MST1 MST1R MTMR14 MUSTN1 MYD88 MYL3 MYRIP NBEAL2 NCKIPSD NDUFAF3 NEK10 NEK4 NGLY1 NICN1 NISCH NKIRAS1 NKTR NME6 NPRL2 NR1D2 NR2C2 NT5DC2 NUP210 OGG1 OSBPL10 OXNAD1 OXSM OXSR1 OXTR P4HTM PARP3 PBRM1 PCBP4 PDCD6IP PDE12 PDHB PDZRN3 PFKFB4 PHF7 PLCD1 PLCL2 PLXNB1 POC1A POMGNT2 POU1F1 PP2D1 PPARG PPM1M PPP4R2 PRICKLE2 PRKAR2A PRKCD PROK2 PRRT3 PRSS50 PSMD6 PTH1R PTPN23 PTPRG PXK QRICH1 RAB5A RAD18 RAD54L2 RAF1 RARB RASSF1 RBM15B RBM5 RBM6 RBMS3 RBSN RFT1 RFTN1 RHOA RNF123 ROBO1 ROBO2 RPL14 RPL15 RPL29 RPL32 RPP14 RPSA RPUSD3 RRP9 RTP3 RYBP SACM1L SATB1 SCAP SCN10A SCN11A SCN5A SEC13 SEC22C SELENOK SEMA3B SEMA3F SEMA3G SETD2 SETD5 SETMAR SFMBT1 SGO1 SH3BP5 SHISA5 SHQ1 SLC22A13 SLC22A14 SLC25A20 SLC25A26 SLC25A38 SLC26A6 SLC38A3 SLC4A7 SLC6A1 SLC6A11 SLC6A20 SLC6A6 SLMAP SMARCC1 SNRK SNTN SPATA12 SPCS1 SPINK8 SRGAP3 SS18L2 SSUH2 STAB1 STAC STIMATE STIMATE-MUSTN1 STT3B SUCLG2 SUMF1 SUSD5 SYN2 SYNPR TADA3 TAFA1 TAFA4 TAMM41 TASOR TATDN2 TBC1D5 TCAIM TCTA TEX264 TGFBR2 TGM4 THOC7 THRB THUMPD3 TIMP4 TKT TLR9 TMA7 TMEM115 TMEM158 TMEM40 TMEM42 TMEM43 TMEM89 TMF1 TMIE TMPPE TNNC1 TOP2B TOPAZ1 TRAIP TRAK1 TRANK1 TREX1 TRIM71 TRNT1 TSEN2 TTC21A TTLL3 TUSC2 TWF2 UBA3 UBA7 UBE2E1 UBE2E2 UBP1 UCN2 ULK4 UQCC5 UQCRC1 USP19 USP4 VGLL3 VGLL4 VHL VILL VIPR1 WDR48 WDR6 WDR82 WNT5A WNT7A XCR1 XIRP1 XPC XYLB ZBTB47 ZCWPW2 ZDHHC3 ZKSCAN7 ZMYND10 ZNF197 ZNF35 ZNF385D ZNF445 ZNF501 ZNF502 ZNF589 ZNF619 ZNF620 ZNF621 ZNF654 ZNF660 ZNF662 ZNF717 ZNF852 ZNF860
Column: mmc6.xlsx-Patient_GISTIC2_invasive_del-3p14_1
Caption: PTK6 and NSD3 as concordant hits. See also Figure S4 and Tables S4 and **S5**  Table S5. Raw data of differently expressed genes, GSEA analyses and DIDS scores, related to Figure 4

Genes (159): ABLIM2 ACOX3 ADD1 ADGRA3 ADRA2C AFAP1 ANAPC4 ARAP2 ASPNAT ATP5ME BLOC1S4 BOD1L1 BST1 C1QTNF7 CC2D2A CCDC149 CCKAR CD38 CFAP184 CFAP99 CLNK CLRN2 CPEB2 CPLX1 CPZ CRMP1 CTBP1 CYTL1 DCAF16 DEFB131A DGKQ DHX15 DOK7 DRD5 EVC EVC2 FAM184B FAM193A FAM53A FBXL5 FGFBP1 FGFBP2 FGFR3 FGFRL1 GAK GBA3 GPR78 GRK4 GRPEL1 HAUS3 HGFAC HMX1 HS3ST1 HTRA3 HTT IDUA JAKMIP1 KCNIP4 KIAA0232 LAP3 LCORL LDB2 LETM1 LGI2 LRPAP1 LYAR MAEA MAN2B2 MED28 MRFAP1 MRFAP1L1 MSANTD1 MSX1 MXD4 MYL5 NCAPG NELFA NICOL1 NKX1-1 NKX3-2 NOP14 NSD2 NSG1 OTOP1 PACRGL PCDH7 PCGF3 PDE6B PI4K2B PIGG POLN PPARGC1A PPP2R2C PROM1 PSAPL1 QDPR RAB28 RBPJ RGS12 RNF212 RNF4 S100P SEL1L3 SEPSECS SH3BP2 SH3TC1 SLBP SLC26A1 SLC2A9 SLC34A2 SLC49A3 SLC75A1 SLIT2 SMIM20 SOD3 SORCS2 SPON2 STIM2 STK32B STX18 TACC3 TADA2B TAPT1 TBC1D14 TBC1D19 TMEM128 TMEM129 TMEM175 TNIP2 TRMT44 USP17L10 USP17L11 USP17L12 USP17L13 USP17L15 USP17L17 USP17L18 USP17L19 USP17L20 USP17L24 USP17L25 USP17L26 USP17L27 USP17L28 USP17L29 USP17L30 UVSSA WDR1 WFS1 ZBED11 ZBTB49 ZCCHC4 ZFYVE28 ZNF141 ZNF518B ZNF595 ZNF718 ZNF721 ZNF732
Column: mmc6.xlsx-Patient_GISTIC2_invasive_del-4p16_2
Caption: PTK6 and NSD3 as concordant hits. See also Figure S4 and Tables S4 and **S5**  Table S5. Raw data of differently expressed genes, GSEA analyses and DIDS scores, related to Figure 4

Genes (409): ABRACL ACAT2 ADAT2 ADGB ADGRB3 ADGRG6 AFDN AFG1L AGPAT4 AHI1 AIG1 AK9 AKAP12 AKAP7 AKIRIN2 ALDH8A1 AMD1 ANKRD6 ARFGEF3 ARG1 ARHGAP18 ARID1B ARMC2 ASCC3 ASF1A ATG5 B3GAT2 BACH2 BCKDHB BCLAF1 BEND3 C6orf118 C6orf120 C6orf163 C6orf58 CALHM4 CALHM5 CALHM6 CASP8AP2 CCDC170 CCDC28A CCN2 CCN6 CCNC CCR6 CD109 CD164 CD24 CDC40 CDC50A CDK19 CENPW CEP162 CEP43 CEP57L1 CEP85L CFAP206 CGA CGAS CITED2 CLDN20 CLVS2 CNKSR3 CNR1 COL10A1 COL12A1 COL19A1 COL9A1 COQ3 COX7A2 CTAGE9 CYB5R4 DACT2 DCBLD1 DCPH1 DDO DDX43 DLL1 DOP1A DPPA5 DSE DYNLT1 DYNLT2 ECHDC1 ECT2L EEF1A1 ELOVL4 ENPP1 ENPP3 EPB41L2 EPHA7 EPM2A ERMARD ESR1 EYA4 EYS EZR FABP7 FAM120B FAM135A FAM162B FAM184A FAM229B FAXC FBXL4 FBXO30 FBXO5 FHL5 FIG4 FILIP1 FNDC1 FOXO3 FRK FRMD1 FUCA2 FUT9 FYN GABRR1 GABRR2 GINM1 GJA1 GJA10 GJB7 GOPC GPR31 GPR6 GPR63 GPRC6A GRIK2 GRM1 GTF2H5 GTF3C6 HACE1 HBS1L HDAC2 HDDC2 HEBP2 HECA HEY2 HINT3 HIVEP2 HMGN3 HS3ST5 HSF2 HTR1B HTR1E IBTK IFNGR1 IGF2R IL20RA IL22RA2 IMPG1 IPCEF1 IRAK1BP1 IYD KATNA1 KCNQ5 KHDC1 KHDC1L KHDC3L KHDRBS2 KIAA0408 KIF25 KLHL32 KPNA5 L3MBTL3 LAMA2 LAMA4 LATS1 LCA5 LGSN LIN28B LMBRD1 LPA LRP11 LTV1 LYRM2 MAN1A1 MANEA MAP3K4 MAP3K5 MAP3K7 MAP7 MARCKS MAS1 MCHR2 MCM9 MDN1 ME1 MED23 MEI4 METTL24 MICAL1 MMS22L MOXD1 MPC1 MRAP2 MRPL18 MTCL3 MTFR2 MTHFD1L MTO1 MTRES1 MTRF1L MYB MYCT1 MYO6 NCOA7 NDUFAF4 NHSL1 NKAIN2 NMBR NOX3 NR2E1 NT5DC1 NT5E NUP43 NUS1 OGFRL1 OLIG3 OOEP OPRM1 OR2A4 ORC3 OSTM1 PACRG PBOV1 PCMT1 PDCD2 PDE10A PDE7B PDSS2 PERP PEX3 PEX7 PGM3 PHACTR2 PHF10 PHF3 PHIP PKIB PLAGL1 PLEKHG1 PLG PLN PM20D2 PNISR PNLDC1 PNRC1 POPDC1 POPDC3 POU3F2 PPIL4 PPIL6 PPP1R14C PRDM1 PRDM13 PREP PRKN PRR18 PRSS35 PSMB1 PTP4A1 PTPRK QKI QRSL1 RAB32 RAET1E RAET1G RAET1L RARS2 REPS1 REV3L RFPL4B RFX6 RGS17 RIMS1 RIPPLY2 RMND1 RNASET2 RNF146 RNF217 RNGTT ROS1 RPF2 RPS12 RPS6KA2 RRAGD RSPH3 RSPH4A RSPO3 RTN4IP1 RWDD1 RWDD2A SAMD3 SAMD5 SASH1 SCAF8 SCML4 SDHAF4 SEC63 SENP6 SERAC1 SERINC1 SESN1 SF3B5 SFT2D1 SGK1 SH3BGRL2 SHPRH SIM1 SLC16A10 SLC17A5 SLC18B1 SLC22A1 SLC22A16 SLC22A2 SLC22A3 SLC2A12 SLC35A1 SLC35D3 SLC35F1 SLC60A2 SMAP1 SMIM8 SMLR1 SMOC2 SMPD2 SMPDL3A SNAP91 SNX14 SNX3 SNX9 SOBP SOD2 SPACA1 SRSF12 STX11 STX7 STXBP5 SUMO4 SYNCRIP SYNE1 SYNJ2 SYTL3 TAAR1 TAAR2 TAAR5 TAAR6 TAAR8 TAAR9 TAB2 TAGAP TBC1D32 TBP TBPL1 TBX18 TBXT TCF21 TCP1 TENT5A TFB1M THBS2 THEMIS TIAM2 TMEM181 TMEM200A TMEM242 TMEM244 TNFAIP3 TPBG TPD52L1 TRAF3IP2 TRAPPC3L TRDN TRMT11 TSPYL1 TSPYL4 TSTD3P TTK TTLL2 TUBE1 TULP4 TXLNB UBE2J1 UBE3D UFL1 ULBP1 ULBP2 ULBP3 UNC93A USP45 UST UTRN VGLL2 VIP VNN1 VNN2 VTA1 WASF1 WDR27 WTAP ZBTB2 ZBTB24 ZC2HC1B ZC3H12D ZDHHC14 ZNF292 ZUP1
Column: mmc6.xlsx-Patient_GISTIC2_invasive_del-6q14_3
Caption: PTK6 and NSD3 as concordant hits. See also Figure S4 and Tables S4 and **S5**  Table S5. Raw data of differently expressed genes, GSEA analyses and DIDS scores, related to Figure 4

Genes (111): ACAA2 ADNP2 ALPK2 ATP8B1 ATP9B BCL2 BOD1L2 C18orf32 C18orf54 C18orf63 CBLN2 CCBE1 CCDC102B CCDC68 CD226 CDH19 CDH20 CDH7 CFAP53 CNDP1 CNDP2 CPLX4 CTDP1 CTIF CXXC1 CYB5A DCC DIPK1C DOK6 DSEL DYM DYNAP ELAC1 FBXO15 FECH GALR1 GRP HDHD2 HMSD HSBP1L1 IER3IP1 KCNG2 KDSR LIPG LMAN1 MALT1 MAPK4 MBD1 MBD2 MBP MC4R ME2 MEX3C MRO MYO5B NARS1 NEDD4L NETO1 NFATC1 ONECUT2 PARD6G PHLPP1 PIGN PMAIP1 POLI PTGR3 RAB27B RAX RBFA RELCH RNF152 RPL17 RPL17-C18orf32 RTTN SALL3 SEC11C SERPINB10 SERPINB11 SERPINB12 SERPINB13 SERPINB2 SERPINB3 SERPINB4 SERPINB5 SERPINB7 SERPINB8 SKA1 SKOR2 SLC66A2 SMAD2 SMAD4 SMAD7 SMIM21 SOCS6 ST8SIA3 STARD6 TCF4 TIMM21 TMX3 TNFRSF11A TSHZ1 TXNL1 TXNL4A VPS4B WDR7 ZBTB7C ZCCHC2 ZNF236 ZNF407 ZNF516 ZNF532
Column: mmc6.xlsx-Patient_GISTIC2_invasive_del-18q22_1
Caption: PTK6 and NSD3 as concordant hits. See also Figure S4 and Tables S4 and **S5**  Table S5. Raw data of differently expressed genes, GSEA analyses and DIDS scores, related to Figure 4

Genes (121): ACVR1B AFDN AFF4 AKT1 ANK3 ARFGEF2 ARID1A ARID1B ARID4B ATM AURKA AXIN1 BAP1 BMPR2 BPTF BRAF BRCA1 BRCA2 BRIP1 CAD CASP8 CAST CBFB CCAR1 CCND1 CCND3 CCNE1 CDH1 CDKN1B CDKN2A CDKN2B CHEK2 CIC CNOT3 CREBBP CTCF CTNNA1 CTNNB1 DDX3X DDX5 DIS3 DNAH11 DNAH2 DNAH5 EGFR ERBB2 ERBB3 ERBIN ESR1 FBXW7 FGFR1 FGFR2 FLT3 FOXA1 FOXO3 FOXP1 GATA3 GPS2 HCFC1 HLF HRAS HSPA8 IDH1 IGF1R ITSN1 KDM6A KMT2C KMT2D KRAS LRP6 MAP2K4 MAP3K1 MDM2 MED23 MED24 MEN1 MLH1 MRTFA MUC20 MYB MYC MYH14 NCOR1 NF1 NF2 NOTCH1 NOTCH2 NSD1 NUP107 PBRM1 PDGFRA PHF6 PIK3CA PIK3R1 PIP5K1A POLR2B PRKAR1A PTEN RB1 RBM5 RFC4 RPGR RUNX1 SF3B1 SMAD4 SOS1 SRGAP1 STAG2 STK11 STK4 TBL1XR1 TBX3 TCF7L2 TGFBR2 TOM1 TP53 TSC2 USP9X VEGFA ZFP36L1 ZNF217
Column: mmc4.xlsx-Sheet1-KCL_panel_genes
Caption: to mutations in known cancer genes and genomic aberrations (Figure 2; Tables S2 and **S3**)  Table S3. List of genes (KCL breast cancer panel) used in the panel sequencing, related to Figure 2

Genes (675): A1CF ABI1 ABL1 ABL2 ACKR3 ACSL3 ACSL6 ACVR1 ACVR2A AFDN AFF1 AFF3 AFF4 AKAP9 AKT1 AKT2 ALDH2 ALK AMER1 ANK1 APC APOBEC3B AR ARAF ARHGAP26 ARHGAP5 ARHGEF10L ARHGEF12 ARID1A ARID1B ARID2 ARNT ASPSCR1 ASXL1 ASXL2 ATF1 ATIC ATM ATP1A1 ATP2B3 ATR ATRX AXIN1 AXIN2 BAP1 BARD1 BAX BAZ1A BCL10 BCL11A BCL11B BCL2 BCL2L12 BCL3 BCL6 BCL9 BCL9L BCLAF1 BCOR BCORL1 BCR BIRC3 BIRC6 BLM BMP5 BMPR1A BRAF BRCA1 BRCA2 BRD3 BRD4 BRIP1 BTG1 BTK BUB1B CACNA1D CALR CAMTA1 CANT1 CARD11 CASP3 CASP8 CASP9 CBFA2T3 CBFB CBL CBLB CBLC CCDC6 CCNB1IP1 CCNC CCND1 CCND2 CCND3 CCNE1 CCR4 CCR7 CD209 CD274 CD28 CD74 CD79A CD79B CDC73 CDH1 CDH10 CDH11 CDH17 CDK12 CDK4 CDK6 CDKN1A CDKN1B CDKN2A CDKN2C CDX2 CEBPA CEP89 CHCHD7 CHD2 CHD4 CHEK2 CHIC2 CHST11 CIC CIITA CLIP1 CLP1 CLTC CLTCL1 CNBD1 CNBP CNTRL COL1A1 COL2A1 COL3A1 COX6C CPEB3 CREB1 CREB3L1 CREB3L2 CREBBP CRLF2 CRNKL1 CRTC1 CRTC3 CSF1R CSF3R CSMD3 CTCF CTNNA2 CTNNB1 CTNND1 CTNND2 CUL3 CUX1 CXCR4 CYLD CYP2C8 CYSLTR2 DCAF12L2 DCC DCTN1 DDB2 DDIT3 DDR2 DDX10 DDX3X DDX5 DDX6 DEK DGCR8 DICER1 DNAJB1 DNM2 DNMT3A DROSHA EBF1 ECT2L EED EGFR EIF1AX EIF3E EIF4A2 ELF3 ELF4 ELK4 ELL ELN EML4 EP300 EPAS1 EPHA3 EPHA7 EPS15 ERBB2 ERBB3 ERBB4 ERC1 ERCC2 ERCC3 ERCC4 ERCC5 ERG ESR1 ETNK1 ETV1 ETV4 ETV5 ETV6 EWSR1 EXT1 EXT2 EZH2 EZR FAM131B FAM135B FAM47C FANCA FANCC FANCD2 FANCE FANCF FANCG FAS FAT1 FAT3 FAT4 FBLN2 FBXO11 FBXW7 FCGR2B FCRL4 FEN1 FES FEV FGFR1 FGFR2 FGFR3 FGFR4 FH FHIT FIP1L1 FKBP9 FLCN FLI1 FLNA FLT3 FLT4 FNBP1 FOXA1 FOXL2 FOXO1 FOXO3 FOXO4 FOXP1 FSTL3 FUBP1 FUS GAS7 GATA1 GATA2 GATA3 GLI1 GMPS GNA11 GNAQ GNAS GOLGA5 GOPC GPC3 GPC5 GPHN GRIN2A GRM3 HERPUD1 HEY1 HIF1A HIP1 HLF HMGA1 HMGA2 HNF1A HNRNPA2B1 HOOK3 HOXA11 HOXA13 HOXA9 HOXC11 HOXC13 HOXD11 HOXD13 HSP90AA1 HSP90AB1 IDH1 IDH2 IGF2BP2 IKBKB IKZF1 IL2 IL21R IL6ST IL7R IRF4 IRS4 ISX ITGAV ITK JAK1 JAK2 JAK3 JAZF1 JUN KAT6A KAT7 KCNJ5 KDM5A KDM5C KDM6A KDR KDSR KEAP1 KIAA1549 KIF5B KIT KLF4 KLF6 KLK2 KMT2A KMT2C KMT2D KNL1 KNSTRN KRAS KTN1 LARP4B LASP1 LATS1 LATS2 LCK LCP1 LEF1 LEPROTL1 LHFPL6 LIFR LMNA LMO1 LMO2 LPP LRIG3 LRP1B LYL1 LZTR1 MACC1 MAF MAFB MALT1 MAML2 MAP2K1 MAP2K2 MAP2K4 MAP3K1 MAP3K13 MAPK1 MAX MB21D2 MDM2 MDM4 MECOM MED12 MEN1 MET MGMT MITF MLF1 MLH1 MLLT1 MLLT10 MLLT11 MLLT3 MN1 MNX1 MPL MRTFA MSH2 MSH6 MSI2 MSN MTCP1 MTOR MUC1 MUC16 MUTYH MYB MYC MYCL MYCN MYD88 MYH9 MYO5A MYOD1 N4BP2 NAB2 NACA NBEA NBN NCKIPSD NCOA1 NCOA2 NCOA4 NCOR1 NCOR2 NDRG1 NF1 NF2 NFATC2 NFE2L2 NFIB NFKB2 NFKBIE NIN NKX2-1 NONO NOTCH1 NOTCH2 NPM1 NR4A3 NRAS NRG1 NSD1 NSD2 NSD3 NT5C2 NTHL1 NTRK1 NTRK3 NUMA1 NUP214 NUP98 NUTM1 NUTM2B NUTM2D OLIG2 OMD P2RY8 PABPC1 PAFAH1B2 PALB2 PATZ1 PAX3 PAX5 PAX7 PAX8 PBRM1 PBX1 PCBP1 PCM1 PDCD1LG2 PDE4DIP PDGFB PDGFRA PDGFRB PER1 PHF6 PHOX2B PICALM PIERCE2 PIK3CA PIK3CB PIK3R1 PIM1 PLAG1 PLCG1 PML PMS1 PMS2 POLD1 POLE POLG POLQ POT1 POU2AF1 PPARG PPFIBP1 PPM1D PPP2R1A PPP6C PRCC PRDM1 PRDM16 PRDM2 PREX2 PRF1 PRKAR1A PRKCB PRPF40B PRRX1 PSIP1 PTCH1 PTK6 PTPN11 PTPN13 PTPN6 PTPRB PTPRT PWWP2A QKI RABEP1 RAC1 RAD21 RAD51B RAF1 RALGDS RANBP2 RAP1GDS1 RARA RB1 RBM10 RBM15 RECQL4 REL RET RFWD3 RGPD3 RGS7 RHOA RHOH RMI2 RNF213 RNF43 ROBO2 ROS1 RPL10 RPL22 RPL5 RPN1 RSPO2 RSPO3 RUNX1 RUNX1T1 S100A7 SALL4 SBDS SDC4 SDHA SDHAF2 SDHB SDHC SDHD SET SETBP1 SETD1B SETD2 SETDB1 SF3B1 SFPQ SFRP4 SGK1 SH2B3 SH3GL1 SHTN1 SIRPA SIX1 SIX2 SKI SLC34A2 SLC45A3 SMAD2 SMAD3 SMAD4 SMARCA4 SMARCD1 SMARCE1 SMC1A SMO SND1 SNX29 SOCS1 SOX2 SOX21 SPECC1 SPEN SPOP SRC SRGAP3 SRSF2 SRSF3 SS18 SS18L1 SSX1 SSX2 SSX4 STAG1 STAG2 STAT3 STAT5B STAT6 STIL STK11 STRN SUFU SUZ12 SYK TAL1 TAL2 TBL1XR1 TBX3 TCEA1 TCF12 TCF3 TCF7L2 TCL1A TEC TENT5C TERT TET1 TET2 TFE3 TFEB TFG TFRC TGFBR2 THRAP3 TLX1 TLX3 TMEM127 TMPRSS2 TNC TNFAIP3 TNFRSF17 TOP1 TP53 TP63 TPM3 TPM4 TPR TRAF7 TRIM24 TRIM33 TRIP11 TRRAP TSC1 TSC2 TSHR U2AF1 UBR5 USP44 USP6 USP8 VAV1 VHL VTI1A WAS WDCP WIF1 WNK2 WRN WT1 WWTR1 XPA XPC XPO1 ZBTB16 ZCCHC8 ZEB1 ZFHX3 ZMYM2 ZMYM3 ZNF331 ZNF384 ZNF429 ZNF479 ZNF521 ZNRF3 ZRSR2
Column: mmc5.xlsx-PDX_DIDS_inv_vs_non-inv_cgc-Unnamed_0; mmc5.xlsx-Patient_DIDS_inv_vs_non-inv_cg-Unnamed_0
Caption: PDX models, showing PTK6 and NSD3 as concordant hits. See also Figure S4 and **Tables S4**  Table S4. Raw data of the KCSmart and GISTIC2 analyses, related to Figure 4

Genes (322): A1CF ABL1 ABL2 AFDN AFF1 AFF3 AFF4 AKAP9 AKT1 AKT3 ALK AMER1 ANK1 AR ARAF ARHGAP26 ARHGAP5 ARHGEF10 ARHGEF10L ARHGEF12 ARID1A ARID1B ARID2 ASXL1 ASXL2 ATF1 ATM ATP1A1 ATP2B3 ATRX AXIN1 BCL11A BCL7A BCL9 BCL9L BCOR BCR BIRC6 BLM BMP5 BRAF BRCA2 BTG1 BTK CACNA1D CAMTA1 CARD11 CBFB CCNC CCND3 CD209 CDH1 CDH10 CDK12 CDK6 CDKN2A CDX2 CEP89 CHD4 CHEK2 CHST11 CIC CLIP1 CLP1 CLTCL1 CNOT3 COL2A1 CREB3L2 CREBBP CRLF2 CRTC1 CSF3R CSMD3 CTCF CTNNA2 CTNNB1 CUL3 CUX1 CYSLTR2 DAXX DCAF12L2 DCC DDR2 DDX5 DEK DICER1 DNAJB1 DNM2 DNMT3A DROSHA ECT2L EIF1AX ELF3 ELF4 ELK4 EPHA3 EPHA7 EPS15 ERBB2 ERBB4 ERC1 ERCC2 ERCC3 ERCC4 ETNK1 EXT1 EXT2 EZR FAM135B FAM47C FANCA FANCG FAS FAT1 FAT3 FAT4 FBXW7 FES FKBP9 FLCN FLI1 FLT4 FNBP1 FOXA1 FOXO1 FOXP1 GATA3 GLI1 GMPS GNAS GPC3 GPC5 GRIN2A H3-3A HIF1A HLA-A HNF1A HOXA9 HOXC13 IGF2BP2 IKBKB IL2 IL6ST IRS4 ITK JAK1 JAK2 JAK3 JUN KAT6A KAT6B KCNJ5 KDM5A KDM5C KDR KEAP1 KIAA1549 KLF4 KMT2A KMT2C KMT2D KNL1 KTN1 LARP4B LATS1 LCP1 LHFPL6 LMNA LMO1 LPP LRIG3 LRP1B LSM14A LZTR1 MACC1 MALT1 MAP2K1 MAP2K2 MAP3K1 MB21D2 MECOM MED12 MEN1 MET MLLT1 MLLT10 MLLT3 MLLT6 MSH6 MUC16 MUC4 MUTYH MYB MYCN MYH11 MYH9 MYO5A N4BP2 NACA NCKIPSD NCOA1 NCOA2 NCOA4 NCOR1 NCOR2 NF1 NFE2L2 NIN NOTCH1 NR4A3 NSD1 NSD3 NT5C2 NTRK1 NTRK3 NUMA1 NUP98 OMD PABPC1 PAX7 PBRM1 PCM1 PDE4DIP PDGFRA PDGFRB PHOX2B PIK3CA PIK3CB PIM1 PLAG1 PLCG1 POLE POLG POLQ PPM1D PPP2R1A PRDM16 PRDM2 PRF1 PRKCB PTCH1 PTEN PTPN13 PTPRB PTPRC PTPRD PTPRT PWWP2A RAD17 RAD51B RALGDS RANBP2 RARA RBM10 RECQL4 RET RGPD3 RHOA RNF213 RNF43 ROBO2 ROS1 RPL10 RUNX1 RUNX1T1 SALL4 SDHA SDHD SETBP1 SETD1B SETD2 SETDB1 SF3B1 SFRP4 SGK1 SIRPA SMAD4 SMARCA4 SMARCB1 SMO SND1 SPECC1 SPEN SRC SRGAP3 SS18 STAG1 STAG2 STK11 STRN TBX3 TEC TET1 TGFBR2 TLX1 TMPRSS2 TNC TOP1 TP53 TP63 TPM4 TPR TRIM24 TRIP11 TRRAP TSC1 TSC2 UBR5 USP44 USP6 USP8 WDCP WIF1 WRN WT1 XPO1 ZEB1 ZFHX3 ZMYM2 ZMYM3 ZNF429 ZNF479
Column: mmc3.xlsx-WES-Gene_refGene
Caption: DCIS with respect to mutations in known cancer genes and genomic aberrations (Figure 2; **Tables S2**)  Table S2. List of all mutations from sequenced DCIS samples (WGS, WES, and panel sequencing), related to Figure 2

Genes (54): ALK ARAF ARHGEF10 ASXL1 ATM ATP2B3 ATR BCOR BIRC6 CDH10 CDK6 CNTRL COL1A1 CREBBP CRTC1 CYLD CYSLTR2 DCC EED EP300 ERCC5 FAM135B FAT3 FKBP9 FOXP1 GATA3 HERPUD1 IL7R KDM5A LRP1B LSM14A MACC1 MTOR MUC16 MUC4 NCOA2 PABPC1 PER1 PHF6 PIK3CA PIK3R1 POLQ PPFIBP1 PREX2 PRPF40B PTEN RNF213 SFRP4 SPECC1 TEC TP53 TSC1 ZFHX3 ZNF384
Column: mmc3.xlsx-WGS-Gene

Genes (42): AFDN AFF4 AKT1 ARID1A ARID1B ATM BRCA1 BRCA2 BRIP1 CASP8 CBFB CDH1 CHEK2 CIC CNOT3 CTCF ERBB2 ERBB3 FBXW7 FGFR4 FOXA1 GATA3 KDM6A KMT2C KMT2D MAP3K1 MLH1 MLLT3 MRTFA NCOR1 NF1 NOTCH1 NOTCH2 NSD1 PDGFRA PIK3CA PIK3R1 PTEN RB1 TBX3 TP53 TSC2
Column: mmc3.xlsx-panelseq-Gene_refGene

Paper: PMC10171335 (part 3 of 3)
